Gene lists read by software from the paper's tables and supplementary files (Rummagene). Names were converted to human gene symbols, whatever the organism studied; row order is not kept.

Genes (10): CCL22, CD24, CD302, CXCL16, FCAR, FCGR2A, IFNAR2, IFNLR1, IL11, NLRC3
Column: 1471-2164-14-325.nxml--Ant-alus
Caption: the contrary, the Ant-alu species has more embryonic stem cell-related genes than Sens-alus (Table **5**)  List of embryonic stem cell related genes in Ant-alus and Sens-alusAnt-alusANGEL2CBX5CD24CDC6CDH1CECR1DHFRDPPA4FAM108B1GNPTABMICBNANOGNUDT15PDK1PFASPHF17RPS24RRM2RRP15SFRS1TDGF1TERF1Sens-alusATP1A2CDT1DSG2LIN28MCM4NCAPHNFYBPAICSPIPOXPPM1BPRDM14PRKX

Genes (36): CCL5, CCR6, CD109, CD28, CD36, CD82, CD84, CD96, CSF2RA, DCLRE1C, DDX51, HLA-DOA, HLA-E, IFIT3, IL10, IL10RB, IL13RA1, IL17RA, IL18, IL1R1, IL23R, IL2RA, IL6R, IRF1, LILRB1, LILRB3, NFATC2IP, NFATC3, NFKBIB, NKIRAS2, PCM1, SLAMF6, SLAMF7, TLR10, TLR6, TLR7
Column: 1471-2164-14-325.nxml--Unnamed_3

Genes (34): ABHD17B, ADA2, ANGEL2, ATP1A2, CBX5, CD24, CDC6, CDH1, CDT1, CRIPTO, DHFR, DPPA4, DSG2, GNPTAB, JADE1, LIN28A, MCM4, MICB, NANOG, NCAPH, NFYB, NUDT15, PAICS, PDK1, PFAS, PIPOX, PPM1B, PRDM14, PRKX, RPS24, RRM2, RRP15, SRSF1, TERF1
Column: 1471-2164-14-325.nxml--Gene_symbol

Genes (679): AARSD1, ABCA13, ABHD17B, ACAP2, ACOT13, ACTR10, ACVRL1, ADA2, ADAMTS17, ADAMTSL2, ADAMTSL5, ADCY6, ADGRE2, ADIPOQ, AFF3, AFMID, AIFM2, AKIP1, AKNA, ALDH1B1, ALDH1L2, ALG10B, ALS2, AMER3, ANGEL2, ANKRD40, ANKS4B, ANTXR2, AP4E1, APAF1, APBB2, APOBEC3D, APOL2, APOL6, APOLD1, APOOL, APPL1, AQP6, ARCN1, ARMH3, ARPP19, ARSB, ASB16, ASB6, ATP1B2, ATP1B4, ATP6V0A2, ATP6V0D2, ATP6V1A, ATP6V1C1, ATP7A, ATPAF1, AUNIP, AURKA, AXL, B4GALT5, BCKDHB, BCL10, BLOC1S3, BMP8A, BNIPL, BRIP1, C10orf67, C19orf12, C1QTNF6, C3orf70, CA13, CACUL1, CAMLG, CARD6, CARD8, CARHSP1, CASP2, CBL, CBX5, CCDC50, CCDC9B, CCL22, CCPG1, CCSER2, CD302, CDC6, CDCP1, CDK19, CDRT15L2, CENPH, CEP20, CEP44, CEP63, CFAP263, CFAP74, CGNL1, CHMP1B, CHRAC1, CLCC1, CLEC7A, CNBP, CNEP1R1, CNNM3, COX15, COX16, COX6B2, CPA4, CPSF2, CRIPTO, CRISPLD2, CRKL, CRLF3, CRTAP, CXCL16, CYP2B6, CYP4V2, CYP51A1, CYTH2, DBR1, DCUN1D5, DCX, DENR, DFFB, DISC1, DNAJC14, DNAJC16, DNAJC30, DPPA4, DRC8, DSC3, DTX3L, DZIP1, E2F2, EEF1AKMT3, EEF2K, EFCAB5, EFR3B, EHD2, EIF1AD, EIF2AK2, EIF2S3, EIF5A2, ENTPD1, ENTPD7, EOGT, EPB41, EPG5, EPHA10, EPM2AIP1, ERCC1, ERI1, ETFBKMT, EVI5, EXD1, EXOSC6, EXPH5, F11R, F2RL2, FAIM, FAM111A, FAM117B, FAM204A, FAM234B, FANCD2, FANCF, FAT3, FBXO44, FBXO45, FBXW2, FBXW8, FCAR, FCGR2A, FDX1, FDXACB1, FEZ1, FHDC1, FLCN, FNBP1, FNIP1, FOXJ3, FOXP4, FREM2, FRRS1, FTO, FUS, FUT1, FUT4, FUT9, FZD4, G6PC1, GAL3ST4, GAPVD1, GBP4, GBP6, GCFC2, GCM1, GDAP2, GEN1, GFRAL, GGA2, GHDC, GLB1L3, GNAI3, GNB4, GNG4, GNG7, GNPTAB, GNS, GOLGA6L1, GOLGA6L6, GOLM2, GOLPH3L, GPAT4, GPR37L1, GPR4, GPR83, GRSF1, GRWD1, GSDMA, GSPT1, GTF2IRD2, GTF2IRD2B, GTPBP1, GTPBP3, GUF1, HAUS3, HAUS5, HAVCR2, HCAR1, HDAC2, HECA, HELZ, HIF3A, HIGD1A, HJURP, HOMEZ, HP1BP3, HSD17B13, HSD3B7, HTR1D, HYAL4, IFNAR2, IFNLR1, IFT54, IL11, IMPA1, INAVA, ING5, INMT, INTS2, IPCEF1, IRAK2, IRAK3, IREB2, ITGB8, JADE1, JAK3, JOSD1, KATNAL1, KBTBD12, KCNE4, KIAA0513, KIAA1671, KLF8, KLHL30, KRABD4, L2HGDH, LAMP3, LAMTOR3, LDAF1, LEPROT, LGSN, LIN54, LIN7C, LLGL1, LMNTD1, LMX1B, LONRF2, LPCAT2, LPCAT3, LPIN3, LRPPRC, LRRC10, LRRC19, LRRC25, LRRC47, LTB4R, LUZP2, LY75, LYRM4, LYZ, LZTS1, MACC1, MAK, MALL, MANSC1, MAP1LC3C, MAP4, MARVELD2, MAST3, MBOAT1, MCCC2, MCF2L2, MDM2, ME2, MED17, MEFV, MGRN1, MICB, MIDEAS, MLANA, MOAP1, MOB1B, MOB3A, MOCS3, MON2, MORN4, MPHOSPH8, MPV17L, MRO, MRPL44, MRPL49, MRPS16, MRPS27, MS4A10, MSMO1, MSS51, MTF1, MTFMT, MTPAP, MTX3, MXRA7, MYEF2, MYO5C, NANOG, NAV1, NCCRP1, NDE1, NDST3, NDUFV3, NEDD4L, NEIL2, NEK4, NF2, NFAT5, NIBAN1, NLRC3, NLRP3, NMUR1, NRIP3, NSD2, NT5DC3, NUAK2, NUDT15, NUDT19, NXN, OLFML2A, OPRK1, OR7D2, OSBPL2, OSMR, OTUD3, OTULINL, PACRGL, PACS2, PAIP2B, PAK2, PAPLN, PAQR8, PARD6B, PARP11, PARP9, PCBD2, PCDHA9, PCDHB11, PCYT1B, PDE12, PDE6B, PDK1, PDLIM2, PDSS2, PDXK, PER2, PEX2, PFAS, PGAP1, PHLDA1, PHLPP2, PHYHD1, PIGR, PIGW, PIK3C2B, PIK3CD, PKNOX1, PLAC8, PLD6, PLEKHA1, PLEKHG2, PLEKHG5, PLEKHH2, PM20D2, PNMA2, PNO1, PNPO, POLI, POLR1G, POU2F3, PPFIBP1, PPID, PRKAA1, PRKCA, PRND, PRR23C, PSMG3, PSPH, PSTPIP2, PTGIS, PTPN18, PTPRB, PURB, R3HDM2, RAB11FIP4, RAB22A, RAB33B, RAB36, RAB37, RASA4, RASGRP4, RASSF2, RBM34, RBM48, RBMS2, RD3, RELL1, REPS2, RETREG2, RETREG3, RFFL, RFT1, RGS12, RHD, RHOF, RHPN2, RLIM, RMDN1, RNF144A, RNF144B, RNF207, RNF213, RNF7, RNF8, RPH3AL, RPL28, RPP30, RRM2, RRP15, S100PBP, S1PR2, SASH1, SBSPON, SC5D, SCAI, SCAMP4, SCARF1, SCD5, SCML2, SCN3B, SDE2, SEC62, SEC63, SELENON, SENP5, SERAC1, SERPINB9, SF3B3, SFMBT2, SFXN2, SFXN3, SGCB, SGPL1, SH3TC2, SHISA2, SHISAL2B, SHOX, SHROOM3, SIGLEC14, SIGLEC8, SIKE1, SIRAL2, SIRT5, SIX4, SKA2, SKIDA1, SLC12A8, SLC15A1, SLC16A4, SLC1A2, SLC25A32, SLC25A34, SLC25A45, SLC25A51, SLC25A53, SLC27A1, SLC30A5, SLC30A6, SLC30A7, SLC35F1, SLC35F6, SLC36A2, SLC48A1, SLC5A5, SLC60A1, SLC6A14, SLU7, SLX4, SMAD4, SMC5, SNAP23, SNAPC3, SNTN, SNX1, SNX20, SNX22, SNX27, SOCS4, SP100, SP4, SPAST, SPATS2L, SPCS3, SPRED1, SPRYD4, SRGAP1, SRL, SRSF1, SS18, ST6GAL2, ST8SIA1, ST8SIA4, STARD4, STAT2, STEAP2, STIL, STK17B, STK4, STMN1, STOM, STRIP2, STX11, STX1B, STX2, SUPT7L, SUSD5, SV2B, SYDE2, SYNPO2, SYT13, SYT15, TADA3, TANGO2, TAS2R20, TAT, TBC1D20, TBCCD1, TBXA2R, TERF1, TERF2, TESMIN, TGS1, THAP5, TIMM10B, TIMM50, TINAGL1, TM4SF20, TMEM127, TMEM135, TMEM169, TMEM170B, TMEM184C, TMEM268, TMEM33, TMEM41B, TMEM97, TMPRSS3, TMTC1, TNFRSF10B, TNNI1, TOR4A, TOX4, TPMT, TRDMT1, TRIM13, TRIM16, TRIM45, TRIM5, TRIM59, TRIM6, TRIM68, TRPV1, TSPAN31, TSPYL1, TTC21B, TTC28, TTC39C, TUFT1, TULP4, TVP23A, TYSND1, UBA52, UBXN2B, UGDH, ULK2, UMPS, UQCRQ, USF3, USP28, USP33, UTP11, UTP15, UTP20, UTP25, VENTX, VIPR2, VMA21, VMAC, VPS13B, VPS13C, VPS33A, VSIG1, WDR55, WDR76, WDR97, WWTR1, XRCC2, YES1, ZBTB40, ZBTB44, ZC3H12B, ZC3H6, ZC3HAV1, ZC3HAV1L, ZCCHC4, ZDBF2, ZDHHC3, ZFX, ZMYM6, ZNF100, ZNF117, ZNF250, ZNF253, ZNF260, ZNF273, ZNF28, ZNF280C, ZNF331, ZNF440, ZNF468, ZNF490, ZNF493, ZNF497, ZNF506, ZNF528, ZNF543, ZNF548, ZNF562, ZNF566, ZNF595, ZNF639, ZNF652, ZNF677, ZNF681, ZNF713, ZNF747, ZNF765, ZNF772, ZNF785, ZNF805, ZNF814, ZNRF3, ZSCAN12, ZSCAN2, ZSCAN22, ZSCAN29
Column: 1471-2164-14-325-S1.xls-Table_S1-Table_S1_The_complet_list_of_Ant-alus
Caption: search. A majority of these Alu elements reside in the 3′UTR (99%) and only **1**  Additional file 1: Table S1 The complet list of Ant-alus. Table S2. The complet list of Sens-alus. Table S3. The complet list of protein coding genes which have Alu elements in both sense and antisense directions  Click here for file

Genes (768): A2ML1, ABHD11, ABHD15, ABHD2, ABI2, ABL2, ACOXL, ACP7, ADAM33, ADAP2, ADAT1, ADCY1, ADM2, AGMO, AHI1, AICDA, AIPL1, AKIRIN1, AKR1D1, AKT2, ALDH3A2, ALDH5A1, ALDH8A1, ALG1, ALKBH4, ANKH, ANKLE1, ANKRD16, ANKRD44, AP3M1, AP4S1, AP5S1, APOBEC3A, APOF, ARFGEF3, ARFIP2, ARHGAP31, ARHGEF39, ARL16, ARMC10, ARSK, ASB8, ASZ1, ATAD3C, ATCAY, ATG10, ATMIN, ATP1A2, ATP5PB, ATP8B1, B3GNT6, BCAS1, BCDIN3D, BEND2, BHMT2, BLOC1S5, BLOC1S6, BLTP3A, BMP7, BMP8B, BMPR2, BMS1, BORCS7, BPHL, BRCA1, BTBD7, BTN3A2, C1RL, C2CD4A, C5AR1, C9orf78, C9orf85, CALN1, CAMK1D, CAMKK2, CARF, CAV2, CAVIN1, CAVIN4, CC2D2A, CCDC142, CCDC170, CCDC186, CCDC198, CCDC69, CCL5, CCNYL1, CCP110, CCR6, CD109, CD28, CD36, CD82, CD84, CD96, CDAN1, CDC40, CDT1, CEACAM5, CENPL, CEP126, CEP135, CEP19, CEP68, CHRNA5, CHRNB1, CHURC1, CIAO1, CMBL, CMKLR2, CNDP2, CNNM1, COA7, COA8, COMMD2, COMMD9, COPA, COQ10B, COX19, COX20, CPT2, CRCP, CREBRF, CRK, CROT, CRPPA, CRTAM, CSAD, CSF2RA, CSNK1G1, CTC1, CTNS, CUBN, CYB5D2, CYP27C1, CYP3A4, DAPK2, DAPP1, DBF4B, DCAF10, DCAF16, DCAF7, DCLRE1C, DCUN1D2, DDHD1, DDOST, DDX19A, DDX51, DEGS1, DENND4C, DENND5B, DFFA, DGKB, DGKE, DHODH, DHTKD1, DIP2A, DIPK2B, DIXDC1, DMBX1, DMC1, DNAAF10, DNAJB7, DNAJC21, DNAJC22, DNASE1, DNASE2, DNM1L, DOP1B, DPY19L4, DPYSL5, DRAM1, DSG2, DSN1, DSTYK, DTWD2, DUXA, DVL3, ECE1, ECT2L, EDA, EID2B, EIF2A, EIF2AK4, EIF3I, ELMOD1, ENTPD4, ERAP2, ERLIN2, EXOG, EXOSC2, F2R, F2RL3, FAABTP, FAAP24, FAHD1, FAM161A, FAM177A1, FAM184B, FAM217B, FAM76A, FANCC, FBXO27, FBXO48, FBXO6, FBXO9, FFAR2, FGD6, FGL2, FHAD1, FKTN, FLG2, FXYD2, FYRD1, GALM, GALNT15, GALNT4, GALNT6, GARRE1, GAS7, GATAD1, GCLM, GCNT2, GEMIN8, GGA1, GGCX, GGT6, GIN1, GLB1L, GLTP, GNAL, GNE, GOLGA8A, GOLGA8B, GP2, GPR12, GPR155, GPX8, GRB2, GRIPAP1, GRK3, GRM6, GSTM3, GTPBP10, GTSE1, GUCA1B, GXYLT1, HEATR3, HEATR5A, HELZ2, HERPUD2, HES2, HILPDA, HINT3, HIP1, HM13, HSD17B7, HSDL1, HSH2D, HTR2A, HYCC2, HYPK, IAPP, ICA1L, ICAM4, IDS, IFIT3, IFT22, IKBIP, IL10, IL10RB, IL13RA1, IL17RA, IL18, IL1R1, IL23R, IL2RA, IL6R, INKA2, INTS7, IPO9, IQCC, IRAK1, IRAK4, IRF1, ISY1, ITGA2, ITIH5, ITPK1, IVD, IYD, JMJD6, KANK4, KBTBD6, KCMF1, KCNA7, KCNJ5, KCNK3, KCTD20, KDSR, KIAA0319L, KIAA0408, KIAA0930, KIAA1191, KIAA1549, KIF11, KIF14, KIF3B, KLB, KLF17, KLHL28, KLHL6, KLHL8, KLRD1, KPNA6, KREMEN1, KRIT1, LAIR1, LAMC2, LAMP2, LARS1, LAX1, LDB3, LDLR, LEP, LIAS, LILRB1, LILRB3, LIN28A, LLPH, LMOD3, LMTK2, LONP2, LRAT, LRP2BP, LRRC2, LRRC27, LRRC57, LRRC58, LRRC8B, LRRFIP1, LYRM2, LYRM7, MAFF, MANEAL, MAPKBP1, MARVELD3, MCAM, MCM4, MCOLN2, MEAK7, MECR, MED6, MEGF8, MEGF9, MESD, METTL21A, METTL2A, METTL2B, METTL6, MFAP5, MFSD11, MGAT4A, MICAL3, MIEF1, MIGA1, MIMS2, MINDY2, MKLN1, MLLT6, MLPH, MOG, MPPE1, MRI1, MRPL57, MRPS10, MRPS25, MRTO4, MS4A2, MS4A7, MSH3, MSRB3, MTCL3, MTG2, MTMR12, MTMR9, MYADM, MYO10, MYO1C, MYO5A, MYO6, MYOZ3, N4BP2, NAA16, NAA40, NABP2, NAIF1, NANOS1, NCAPD2, NCAPH, NCBP1, NCOA7, NDUFAF7, NFAM1, NFATC2IP, NFATC3, NFKBIB, NFX1, NFYB, NICN1, NIPAL1, NIPAL3, NLRP12, NLRP8, NOL12, NPHP3, NPHS1, NRIP2, NSRP1, NSUN4, NT5C2, NUBPL, NUMBL, NUP58, NUP62, NWD1, OCIAD1, ODAD1, ODR4, OGDH, OGFOD1, OPA3, OPTN, ORC6, OSTM1, OTUD6A, P2RX7, P3H4, PAFAH2, PAG1, PAICS, PALM2AKAP2, PAN2, PAQR5, PARD6G, PBLD, PBOV1, PCDH11X, PCDH11Y, PCGF5, PCYOX1, PDAP1, PDCD4, PDCD7, PDE4C, PDE7A, PDE7B, PDLIM5, PDP2, PECR, PGCKA1, PGM2L1, PHACTR2, PHF20, PHKB, PIK3C2A, PIK3R2, PIKFYVE, PIPOX, PLA2G12A, PLA2G2D, PLEKHB2, PLEKHM3, PLIN3, PLIN5, PLPP5, PLXDC1, PNMA8A, PNPLA1, PNPLA3, PNPT1, PODNL1, POFUT1, POGLUT3, POLK, POLR1E, POLR2E, POLR3A, POU6F1, PPARA, PPARD, PPM1B, PPM1K, PPP1R12B, PPP1R3B, PPP1R3E, PPP2R3A, PRDM14, PRELP, PRKAA2, PRKN, PRKX, PRPF4, PRR23A, PRRG4, PRRT3, PSMD5, PTAFR, PTCD3, PTGR2, PTK6, PYCR3, QNG1, QPRT, QRFPR, QRSL1, RAB11FIP1, RAB29, RAB2B, RAB3IP, RAB42, RABL3, RAD51, RASSF8, RBBP5, RBL1, REL, RHBDL2, RHOBTB3, RIMKLA, RIOK2, RIOK3, RIPOR2, RMND1, RND2, RNF141, RNF222, ROCK2, RPL7L1, RPP14, RPS6KA3, RSAD2, RSU1, RTL10, RUBCN, RUNDC1, S1PR3, SACK1E, SANBR, SART1, SAV1, SBNO1, SCAF11, SCIN, SCN11A, SEC14L4, SEC22A, SELENOI, SEMA5A, SERINC1, SETDB2, SFTPB, SGK3, SGSM1, SH3GLB1, SHCBP1, SHISA9, SHPK, SHROOM1, SHROOM4, SIAH3, SIGLEC10, SIRPB2, SLAMF6, SLAMF7, SLC12A6, SLC14A1, SLC14A2, SLC15A2, SLC16A12, SLC17A5, SLC22A9, SLC25A4, SLC26A2, SLC26A4, SLC28A2, SLC2A11, SLC31A1, SLC35B4, SLC35E3, SLC35E4, SLC4A1, SLC4A5, SLC60A2, SLC66A1, SLC6A20, SLC7A11, SLC7A2, SLFN13, SMCR8, SMG1, SMIM14, SMYD4, SNAP29, SOWAHC, SOX7, SPATA13, SPATS2, SPIRE2, SPTLC1, SPTLC2, SPTY2D1, SRD5A3, SREK1IP1, SS18L1, SSTR2, STAC2, STAR, STX16, SULT2A1, SUV39H2, SWAP70, SYNJ2BP, SYNPO2L, TADA2B, TAF1, TAF1L, TASL, TBC1D32, TBX19, TCF7, TCTA, TGOLN2, THAP6, THEM4, THUMPD3, TIMELESS, TIPE3, TLCD4, TLK2, TLR10, TLR6, TLR7, TM7SF3, TMBIM4, TMC5, TMC7, TMEM106A, TMEM156, TMEM17, TMEM181, TMEM184A, TMEM267, TMEM38A, TMEM41A, TMEM50B, TMEM67, TMEM87A, TMF1, TMOD2, TMPRSS11B, TNFRSF1B, TNFSF10, TNFSF14, TNFSF15, TNRC6B, TONSL, TPM4, TRAM2, TRIM14, TRIM58, TRIM65, TRIOBP, TRMT10B, TSNAX, TSPAN14, TTF2, TTPAL, TUBGCP4, TUBGCP5, UACA, UBE2B, UBE2G2, UBIAD1, UBN2, UBOX5, UBXN2A, UBXN7, UNKL, UPK1B, UQCRB, USP14, USP49, USP54, UTP14C, UTP23, VPS41, VSTM4, WDPCP, WDR17, WDR45, WDR82, WIPF2, WNT7B, WWC1, XAF1, XDH, XPNPEP3, XTBD1, XXYLT1, YEATS2, YIPF5, YME1L1, YPEL1, ZBED1, ZBED8L, ZBP1, ZBTB24, ZBTB43, ZBTB8B, ZDHHC15, ZHX3, ZIM3, ZKSCAN1, ZMAT3, ZMYM5, ZNF106, ZNF107, ZNF114, ZNF160, ZNF197, ZNF276, ZNF277, ZNF329, ZNF333, ZNF33A, ZNF347, ZNF37A, ZNF394, ZNF425, ZNF429, ZNF430, ZNF44, ZNF445, ZNF470, ZNF483, ZNF491, ZNF514, ZNF526, ZNF544, ZNF546, ZNF561, ZNF611, ZNF620, ZNF655, ZNF667, ZNF669, ZNF682, ZNF695, ZNF696, ZNF721, ZNF732, ZNF766, ZNF773, ZNF786, ZNF790, ZNFX1, ZYG11B
Column: 1471-2164-14-325-S1.xls-Table_S2-Table_S2_The_complet_list_of_Sens-alus

Genes (190): AAK1, ACBD7, ACOX1, AFG2A, AHR, AKAP5, ANAPC16, AP1S3, AP3S2, APOBEC3F, APOL1, ARGFX, ARHGAP26, ARSD, AS3MT, ATG14, ATM, ATXN3, BPNT1, C11orf58, C14orf119, C15orf40, CA5B, CASP10, CBFA2T2, CC2D1B, CENPN, CEP104, CHST5, CHST6, CLMN, CLN8, COX18, CPM, CPPED1, CPT1A, CRX, CTSS, CWF19L1, CYCS, CYP20A1, DBT, DENND6A, DNAJC24, DNAL1, DSEL, DUSP19, ELAPOR1, EMP2, ENAH, FAM20B, FASTKD2, FBXL18, FCF1, FECH, FOXK1, FOXRED2, FUT2, GATD1, GDPD1, GFOD2, GFPT1, GINS1, GINS4, GJC1, GK5, GNL3L, GOLGA3, GREB1, H6PD, HAUS2, HOOK3, HUNK, IBA57, ICE2, ICMT, IFNAR1, IL17RD, INPP5B, IRGQ, ITPRIPL2, KIAA1143, KIF1B, KIF3A, LIMD1, LPP, LRRN4CL, MAVS, MCTS1, MDM4, MED18, METTL16, METTL8, MICOS10, MMACHC, MREG, MTDH, MUC20, MYLK3, NDUFC2, NMNAT1, NMT2, NOL9, NOM1, NSL1, NUGGC, NUP43, NXPE3, ORAI2, PATJ, PDE11A, PDE6A, PEX13, PGAM5, PGPEP1, PHACTR4, PHC3, PLCXD1, POLH, PPIL6, PVR, PXMP4, QPCTL, RAD1, RBBP4, RBBP9, RBM43, RBSN, RINL, RNF125, SAMD5, SGTB, SH3BP2, SHE, SIGLEC11, SLC19A3, SLC25A15, SLC30A4, SLC35D4, SLC35E1, SMU1, SNTB2, SPAG9, SPN, SPRYD7, SSR1, SYNRG, SYT11, TAF8, TBC1D15, TEP1, TIGAR, TIPE1, TLCD2, TMEM120B, TMEM192, TMEM236, TMT1A, TPM3, TRIM66, TRMT9B, TXNDC15, UGGT1, ZBTB8A, ZC3H12D, ZFP30, ZNF264, ZNF320, ZNF417, ZNF43, ZNF431, ZNF492, ZNF527, ZNF554, ZNF557, ZNF578, ZNF587, ZNF621, ZNF626, ZNF662, ZNF674, ZNF708, ZNF714, ZNF737, ZNF738, ZNF780B, ZNF793, ZSWIM1, ZXDC, ZYG11A
Column: 1471-2164-14-325-S1.xls-Table_S3-Table_S3_The_complet_list_of_protein_coding_genes_which_have_Alu_elements_in_both_sense_and_antisense_directions

Paper: PMC3655826
